Gene lists read by software from the paper's tables and supplementary files (Rummagene). Names were converted to human gene symbols, whatever the organism studied; row order is not kept.

Genes (19): ARNT, ATM, ATR, BAX, CASP3, CASP7, CASP8, CHEK1, CHEK2, CTSE, EP300, FADD, HIF1A, RHEB, SESN1, SOD1, TSC1, TSC2, VHL
Column: 12864_2021_8131_MOESM2_ESM.xlsx-TableS4-Unnamed_2
Caption: contig and N50 length were 41,023 bp and 6674 bp, respectively (Table 1, Table **S1**)  Additional file 2: Table S1. Screening of genome assembly. Table S2. Mapping ration of DNA-Seq and RNA-Seq. Table S3. Overview of transcriptome assembly. Table S4. Gene conservation of anhydrobiosis related genes. Table S5. Annotation, expression level, and fold index of DEGs. Table S6. MASCOT output list of heat soluble proteins. Table S7. Gene list of tardigrade-specific anhydrobiosis related candidate

Paper: PMC8582207
